Source: Rummagene, which extracts columns of genes from supplementary tables. Genes are given as human symbols even where the study used another organism, and not in the table's order.

Genes (9): ABO, ANKLE1, BNC2, CHMP4C, MLLT10, PLEKHM1, PRC1, SKAP1, TERT
Column: 43856_2026_Article_1379.nxml-Table_1-RefSeq_genes

Paper: PMC12901151
